Gene lists read by software from the paper's tables and supplementary files (Rummagene). Names were converted to human gene symbols, whatever the organism studied; row order is not kept.

Genes (124): ABCC5, ACP3, ADAMTS9, ADIPOQ, ALCAM, APOD, ATG7, BAP1, BCHE, BCL6, CAMP, CASR, CBLB, CCK, CCR1, CCR2, CCR3, CCR4, CCR5, CD200, CD47, CD80, CD86, CDC25A, CDCP1, CIP2A, CISH, CLDN1, CNBP, CRIPTO, CTDSPL, CTNNB1, CX3CR1, DLEC1, DLG1, ECT2, EIF4A2, EPHA3, EPHB3, ETV5, FANCD2, FHIT, FOXL2, FOXP1, GATA2, GMPS, GNAI2, GNL3, GPX1, HES1, HLTF, HYAL1, HYAL2, IL12A, IRAK2, LIMD1, LPP, LRIG1, LRRC3B, MBD4, MCM2, MECOM, MITF, MLF1, MLH1, MME, MST1, MUC4, MYD88, NCKIPSD, NIT2, NKTR, NPRL2, OGG1, PARL, PBRM1, PDCD10, PIK3CA, PIK3CB, PLCD1, POU1F1, PPARG, PRKCD, PTH1R, PTPRG, RAF1, RARB, RARRES1, RASSF1, RBM5, RBP1, RHOA, RIOX2, ROBO1, RPN1, SATB1, SEMA3B, SEMA3F, SETD2, SKIL, SLC6A6, SOX2, SRGAP3, SST, TCTA, TFG, TFRC, TGFBR2, TGM4, THRB, TLR9, TM4SF1, TNFSF10, TOP2B, TOPBP1, TP63, TUSC2, VHL, VIPR1, WNT5A, WNT7A, WWTR1, XPC, ZMYND10
Column: CAS-111-1385-s006.xlsx-chimp-Unnamed_1; CAS-111-1385-s006.xlsx-chimp-Unnamed_2; CAS-111-1385-s006.xlsx-gorilla-ensembl_gene_id; CAS-111-1385-s006.xlsx-gorilla-hgnc_symbol; CAS-111-1385-s006.xlsx-orang-ensembl_gene_id; and 7 more
Caption: such as chimpanzee, gorilla, orangutan, rhesus macaque, and baboon (Figures 3C and S2, Table **S4**)  Click here for additional data file

Genes (120): ABCC5, ACP3, ADAMTS9, ADIPOQ, ALCAM, APOD, ATG7, BAP1, BCHE, BCL6, CAMP, CASR, CBLB, CCK, CCR1, CCR2, CCR3, CCR4, CCR5, CD200, CD47, CD80, CD86, CDC25A, CDCP1, CIP2A, CISH, CLDN1, CNBP, CRIPTO, CTDSPL, CTNNB1, CX3CR1, DLEC1, DLG1, ECT2, EIF4A2, EPHA3, EPHB3, ETV5, FANCD2, FHIT, FOXP1, GATA2, GMPS, GNAI2, GNL3, GPX1, HES1, HLTF, HYAL1, HYAL2, IL12A, IRAK2, LIMD1, LPP, LRIG1, LRRC3B, MBD4, MCM2, MECOM, MITF, MLF1, MLH1, MME, MST1, MYD88, NCKIPSD, NIT2, NKTR, NPRL2, OGG1, PARL, PBRM1, PDCD10, PIK3CA, PIK3CB, PLCD1, POU1F1, PPARG, PRKCD, PTH1R, PTPRG, RAF1, RARB, RARRES1, RASSF1, RBM5, RBP1, RHOA, RIOX2, ROBO1, RPN1, SATB1, SEMA3B, SEMA3F, SETD2, SKIL, SLC6A6, SOX2, SRGAP3, SST, TFG, TFRC, TGFBR2, TGM4, THRB, TM4SF1, TNFSF10, TOP2B, TOPBP1, TP63, TUSC2, VHL, VIPR1, WNT5A, WNT7A, WWTR1, XPC, ZMYND10
Column: CAS-111-1385-s006.xlsx-chimp-Unnamed_7
Caption: such as chimpanzee, gorilla, orangutan, rhesus macaque, and baboon (Figures 3C and S2, Table **S4**)  Click here for additional data file

Genes (114): ABCC5, ACP3, ADAMTS9, ADIPOQ, ALCAM, APOD, ATG7, BAP1, BCHE, BCL6, CAMP, CASR, CBLB, CCR1, CCR2, CCR3, CCR4, CCR5, CD200, CD47, CD80, CD86, CDC25A, CDCP1, CIP2A, CISH, CLDN1, CNBP, CRIPTO, CTDSPL, CTNNB1, CX3CR1, DLEC1, DLG1, ECT2, EIF4A2, EPHA3, EPHB3, ETV5, FANCD2, FHIT, FOXP1, GATA2, GMPS, GNAI2, GNL3, HES1, HLTF, HYAL1, HYAL2, IL12A, IRAK2, LIMD1, LPP, LRIG1, LRRC3B, MBD4, MCM2, MECOM, MITF, MLF1, MLH1, MME, MST1, MYD88, NCKIPSD, NIT2, NKTR, NPRL2, OGG1, PARL, PBRM1, PDCD10, PIK3CA, PIK3CB, PLCD1, POU1F1, PPARG, PRKCD, PTH1R, PTPRG, RAF1, RARB, RASSF1, RBM5, RBP1, RIOX2, ROBO1, RPN1, SATB1, SEMA3B, SEMA3F, SETD2, SKIL, SLC6A6, SRGAP3, SST, TFG, TFRC, TGFBR2, TGM4, TM4SF1, TNFSF10, TOP2B, TOPBP1, TP63, TUSC2, VHL, VIPR1, WNT5A, WNT7A, WWTR1, XPC, ZMYND10
Column: CAS-111-1385-s006.xlsx-gorilla-ggorilla_homolog_associated_gene_name
Caption: such as chimpanzee, gorilla, orangutan, rhesus macaque, and baboon (Figures 3C and S2, Table **S4**)  Click here for additional data file

Genes (106): ABCC5, ACP3, ADAMTS9, ADIPOQ, ALCAM, BAP1, BCHE, BCL6, CAMP, CASR, CBLB, CCK, CCR2, CCR3, CCR4, CCR5, CD200, CD47, CD80, CD86, CDC25A, CDCP1, CIP2A, CISH, CNBP, CRIPTO, CTDSPL, CTNNB1, CX3CR1, DLEC1, DLG1, ECT2, EIF4A2, EPHA3, ETV5, FANCD2, FHIT, FOXL2, GATA2, GMPS, GNAI2, GNL3, HLTF, HYAL1, HYAL2, IL12A, IRAK2, LIMD1, LPP, LRIG1, LRRC3B, MBD4, MCM2, MECOM, MITF, MLF1, MLH1, MME, MST1, MYD88, NCKIPSD, NIT2, NKTR, NPRL2, PBRM1, PDCD10, PIK3CB, PLCD1, POU1F1, PPARG, PRKCD, PTH1R, PTPRG, RAF1, RARB, RARRES1, RASSF1, RIOX2, ROBO1, RPN1, SATB1, SEMA3B, SEMA3F, SETD2, SKIL, SLC6A6, SOX2, SRGAP3, SST, TCTA, TFG, TFRC, TGFBR2, TGM4, THRB, TM4SF1, TNFSF10, TOP2B, TOPBP1, TP63, TUSC2, VHL, VIPR1, WWTR1, XPC, ZMYND10
Column: CAS-111-1385-s006.xlsx-orang-pabelii_homolog_associated_gene_name
Caption: such as chimpanzee, gorilla, orangutan, rhesus macaque, and baboon (Figures 3C and S2, Table **S4**)  Click here for additional data file

Genes (109): ABCC5, ACP3, ADAMTS9, ADIPOQ, ALCAM, APOD, ATG7, BAP1, BCHE, BCL6, CAMP, CASR, CCK, CCR1, CCR2, CCR3, CCR4, CD200, CD47, CD80, CD86, CDC25A, CDCP1, CIP2A, CISH, CLDN1, CNBP, CRIPTO, CTDSPL, CTNNB1, CX3CR1, DLG1, ECT2, EIF4A2, EPHA3, EPHB3, ETV5, FANCD2, FHIT, FOXP1, GATA2, GMPS, GNAI2, GNL3, HLTF, HYAL1, HYAL2, IRAK2, LIMD1, LPP, LRIG1, LRRC3B, MBD4, MECOM, MITF, MLF1, MLH1, MME, MST1, MYD88, NCKIPSD, NIT2, NKTR, NPRL2, OGG1, PARL, PBRM1, PDCD10, PIK3CA, PIK3CB, PLCD1, POU1F1, PPARG, PRKCD, PTH1R, PTPRG, RAF1, RARB, RASSF1, RBM5, RBP1, RHOA, RIOX2, ROBO1, RPN1, SATB1, SEMA3B, SEMA3F, SETD2, SKIL, SLC6A6, SOX2, SRGAP3, SST, TFG, TGFBR2, TGM4, TM4SF1, TNFSF10, TOP2B, TOPBP1, TP63, TUSC2, VHL, VIPR1, WNT5A, WWTR1, XPC, ZMYND10
Column: CAS-111-1385-s006.xlsx-gibbon-nleucogenys_homolog_associated_gene_name
Caption: such as chimpanzee, gorilla, orangutan, rhesus macaque, and baboon (Figures 3C and S2, Table **S4**)  Click here for additional data file

Genes (116): ABCC5, ACP3, ADAMTS9, ADIPOQ, ALCAM, APOD, ATG7, BAP1, BCHE, BCL6, CAMP, CASR, CBLB, CCK, CCR1, CCR2, CCR3, CCR4, CCR5, CD200, CD47, CD80, CD86, CDC25A, CDCP1, CIP2A, CISH, CLDN1, CNBP, CTDSPL, CTNNB1, CX3CR1, DLEC1, DLG1, ECT2, EIF4A2, EPHA3, EPHB3, ETV5, FANCD2, FHIT, FOXP1, GATA2, GMPS, GNAI2, GNL3, GPX1, HES1, HLTF, HYAL1, HYAL2, IL12A, IRAK2, LIMD1, LPP, LRIG1, LRRC3B, MBD4, MCM2, MECOM, MITF, MLF1, MLH1, MME, MYD88, NCKIPSD, NIT2, NKTR, NPRL2, OGG1, PARL, PBRM1, PDCD10, PIK3CA, PIK3CB, PLCD1, POU1F1, PPARG, PRKCD, PTH1R, PTPRG, RAF1, RARB, RARRES1, RASSF1, RBM5, RBP1, RHOA, RIOX2, ROBO1, RPN1, SATB1, SEMA3B, SEMA3F, SETD2, SKIL, SLC6A6, SOX2, SRGAP3, SST, TFG, TFRC, TGFBR2, THRB, TLR9, TNFSF10, TOP2B, TOPBP1, TP63, VHL, VIPR1, WNT5A, WNT7A, WWTR1, XPC, ZMYND10
Column: CAS-111-1385-s006.xlsx-rhesus-mmulatta_homolog_associated_gene_name
Caption: such as chimpanzee, gorilla, orangutan, rhesus macaque, and baboon (Figures 3C and S2, Table **S4**)  Click here for additional data file

Genes (115): ABCC5, ACP3, ADAMTS9, ADIPOQ, ALCAM, APOD, ATG7, BAP1, BCHE, BCL6, CAMP, CASR, CBLB, CCK, CCR2, CCR3, CCR4, CCR5, CD200, CD47, CD80, CD86, CDC25A, CDCP1, CIP2A, CISH, CLDN1, CNBP, CRIPTO, CTDSPL, CTNNB1, CX3CR1, DLEC1, DLG1, ECT2, EPHA3, EPHB3, ETV5, FANCD2, FHIT, FOXP1, GATA2, GMPS, GNAI2, GNL3, HES1, HLTF, HYAL1, HYAL2, IL12A, IRAK2, LIMD1, LPP, LRIG1, LRRC3B, MBD4, MCM2, MECOM, MITF, MLF1, MLH1, MME, MST1, MYD88, NCKIPSD, NIT2, NKTR, NPRL2, OGG1, PBRM1, PDCD10, PIK3CA, PIK3CB, PLCD1, POU1F1, PPARG, PRKCD, PTH1R, PTPRG, RARB, RARRES1, RASSF1, RBM5, RBP1, RHOA, RIOX2, ROBO1, RPN1, SATB1, SEMA3B, SEMA3F, SETD2, SKIL, SLC6A6, SOX2, SRGAP3, SST, TCTA, TFG, TFRC, TGFBR2, TGM4, THRB, TNFSF10, TOP2B, TOPBP1, TP63, TUSC2, VHL, VIPR1, WNT5A, WNT7A, WWTR1, XPC, ZMYND10
Column: CAS-111-1385-s006.xlsx-baboon-panubis_homolog_associated_gene_name
Caption: such as chimpanzee, gorilla, orangutan, rhesus macaque, and baboon (Figures 3C and S2, Table **S4**)  Click here for additional data file

Genes (122): ABCC5, ACP3, ADAMTS9, ADIPOQ, ALCAM, APOD, ATG7, BAP1, BCHE, BCL6, CAMP, CASR, CBLB, CCK, CCR1, CCR2, CCR3, CCR4, CCR5, CD200, CD47, CD80, CD86, CDC25A, CDCP1, CISH, CLDN1, CNBP, CRIPTO, CTDSPL, CTNNB1, CX3CR1, DLEC1, DLG1, ECT2, EIF4A2, EPHA3, EPHB3, ETV5, FANCD2, FHIT, FOXL2, FOXP1, GATA2, GMPS, GNAI2, GNL3, GPX1, HES1, HLTF, HYAL1, HYAL2, IL12A, IRAK2, LIMD1, LPP, LRIG1, LRRC3B, MBD4, MCM2, MECOM, MITF, MLF1, MLH1, MME, MST1, MUC4, MYD88, NCKIPSD, NIT2, NKTR, NPRL2, OGG1, PARL, PBRM1, PDCD10, PIK3CA, PIK3CB, PLCD1, POU1F1, PPARG, PRKCD, PTH1R, PTPRG, RAF1, RARB, RARRES1, RASSF1, RBM5, RBP1, RHOA, ROBO1, RPN1, SATB1, SEMA3B, SEMA3F, SETD2, SKIL, SLC6A6, SOX2, SRGAP3, SST, TCTA, TFG, TFRC, TGFBR2, TGM4, THRB, TLR9, TM4SF1, TNFSF10, TOP2B, TOPBP1, TP63, TUSC2, VHL, VIPR1, WNT5A, WNT7A, WWTR1, XPC, ZMYND10
Column: CAS-111-1385-s006.xlsx-marmoset-ensembl_gene_id; CAS-111-1385-s006.xlsx-marmoset-hgnc_symbol
Caption: such as chimpanzee, gorilla, orangutan, rhesus macaque, and baboon (Figures 3C and S2, Table **S4**)  Click here for additional data file

Genes (110): ABCC5, ACP3, ADAMTS9, ADIPOQ, ALCAM, APOD, ATG7, BAP1, BCHE, BCL6, CAMP, CASR, CBLB, CCR1, CCR2, CCR3, CCR4, CCR5, CD47, CD80, CD86, CDC25A, CDCP1, CISH, CLDN1, CNBP, CRIPTO, CTDSPL, CTNNB1, CX3CR1, DLEC1, DLG1, ECT2, EPHA3, EPHB3, ETV5, FANCD2, FHIT, FOXL2, GATA2, GMPS, HES1, HLTF, HYAL1, HYAL2, IL12A, IRAK2, LIMD1, LPP, LRIG1, LRRC3B, MBD4, MCM2, MECOM, MITF, MLF1, MLH1, MME, MST1, MYD88, NCKIPSD, NIT2, NKTR, NPRL2, OGG1, PBRM1, PDCD10, PIK3CA, PIK3CB, PLCD1, POU1F1, PPARG, PRKCD, PTH1R, PTPRG, RAF1, RARB, RARRES1, RASSF1, RBM5, RBP1, RHOA, ROBO1, SATB1, SEMA3B, SEMA3F, SETD2, SKIL, SLC6A6, SOX2, SRGAP3, SST, TCTA, TFG, TFRC, TGFBR2, THRB, TM4SF1, TNFSF10, TOP2B, TOPBP1, TP63, TUSC2, VHL, VIPR1, WNT5A, WNT7A, WWTR1, XPC, ZMYND10
Column: CAS-111-1385-s006.xlsx-marmoset-cjacchus_homolog_associated_gene_name
Caption: such as chimpanzee, gorilla, orangutan, rhesus macaque, and baboon (Figures 3C and S2, Table **S4**)  Click here for additional data file

Genes (29): ADIPOQ, ALCAM, BCHE, BCL6, CBLB, CTNNB1, ECT2, EIF4A2, EPHA3, ETV5, GATA2, GPX1, HLTF, HYAL2, IL12A, MLH1, MUC4, NPRL2, PBRM1, PDCD10, PIK3CA, RASSF1, ROBO1, SATB1, SEMA3B, SETD2, SST, TFRC, THRB
Column: CAS-111-1385-s004.xlsx-Genes_without_repeats-Unnamed_4
Caption: in the promotor regions of cancer‐associated genes on chromosome 3 (Figure 2A and Table **S2**)  Click here for additional data file

Paper: PMC7156870
